Paper: PMC4364002
Source: Rummagene, which extracts columns of genes from supplementary tables. Genes are given as human symbols even where the study used another organism, and not in the table's order.

Column: v1.xml-Table_1-Antigen
Genes (6): AIF1, CD14, CD163, CD68, FCGR3B, MRC1
